Paper: PMC9790314
Gene lists read by software from the paper's tables and supplementary files (Rummagene). Names were converted to human gene symbols, whatever the organism studied; row order is not kept.

Column: HEP-76-1302-s001.docx-7-Target_Genes
Caption: All of the data sets applied in this study are found in Table **S1**  Supplementary Material  Click here for additional data file
Genes (27): UBE2C, TOP2A, TNS3, MCM7, BTG1, MAP3K1, JUN, MKI67, ALCAM, CCNB2, PTPRG, PTPRF, HNRNPA1, HMGB1, PLK1, HES1, KLF13, FBXO5, RRM2, ENAH, MCM4, JUND, LDHB, FOSB, MCM3, LSM5, CCNB1
